Paper: PMC7071963
Source: Rummagene, which extracts columns of genes from supplementary tables. Genes are given as human symbols even where the study used another organism, and not in the table's order.

Column: v1.xml-Table_1-Nearest_gene
Genes (7): ADH1B, ADH1C, CADM2, FTO, GCKR, KLB, SLC39A8
